Paper: PMC12480577 (part 5 of 7)
Gene lists read by software from the paper's tables and supplementary files (Rummagene). Names were converted to human gene symbols, whatever the organism studied; row order is not kept.

Column: 41598_2025_18678_MOESM6_ESM.xlsx-Main-_3C_all_DEGs-Unnamed_23
Genes (1453): ZNF92, SPATA33, TGFB2, RAB3C, CDCA7L, DOCK8, CCDC68, POC1A, CENPA, HNRNPAB, ZNF423, CCDC81, LAPTM5, RAB3IP, RANBP1, FHOD1, SNRPC, SAMD12, CAMK4, TMPPE, CEND1, KIFC1, ABRACL, ALS2CL, KLHL13, TRIP13, SLC40A1, DIRAS3, CDK5R1, ETV6, ARHGEF39, PARP2, MPP2, TAF5, CENPK, CELF2, RPS6KA1, USP9Y, FOXM1, CCNA1, ABI3, JAG2, MRPL35, KNSTRN, DPF3, SOX4, CCDC15, LIAT1, IRGQ, ANGPTL4, SLC16A1, DNAH11, WDHD1, ABTB3, SLC37A2, CKAP2L, LSM11, UROD, TUBG1, APEX2, HAUS1, TTYH3, MMS22L, TUBA1B, UCHL3, PLEKHA6, TOMM6, CHEK1, FASTKD5, ZNF175, KRT19, BMAL2, PLK1, NRG3, CBFB, MLIP, MIS18A, CSRP1, FAM171A1, TPM1, PROSER3, PDLIM5, ZNRD2, H4C11, FAM222B, FANCB, MFSD2A, PINX1, BRCA2, APBA2, ENC1, SGO2, ZNF69, REC8, ZNF726, NAALAD2, DCTPP1, ELL3, ZNF367, ENY2, ZNF273, TNNT1, INHBA, COMMD9, CHTF18, SSBP1, ANOS1, RFC3, ODAD2, STRIP2, DMRTA1, CD9, CCND2, RAD54B, JAG1, TTK, SIRPB2, NFKBIE, ZWINT, SNCG, PTPN1, HIVEP1, BMP6, GATA2, E2F1, SPATS2, TMEM255B, CLEC14A, BMX, FLRT3, GCNT2, KIF4A, DONSON, KLHL4, CDH5, CRISPLD1, SEMA3D, EDIL3, PRR11, CLDN1, DAW1, FAM107A, MICB, TPRKB, L3MBTL3, RTKN2, EBI3, POLD1, USPL1, SLC25A29, SMURF2, SNAI1, TNFRSF11A, PCED1B, CYCS, EFCAB11, ZNF296, SPAAR, DNAH8, CFAP57, RAB8B, SPC25, CCDC138, LSM5, KRT18, TOP2A, NUAK2, MDFI, ZYG11A, GSDMC, CFAP45, IPPK, MTF2, CENPH, SMAD6, KIAA1549L, SLC47A1, HSPB1, STXBP2, MTFR2, PIMREG, TROAP, ZFY, TMEM150C, REL, TRAF1, MPP4, ESCO2, NHSL1, MARCHF4, BST1, CCDC85A, PDE3B, SERPINB7, DNA2, NIPAL1, RAB8A, MMP16, MDC1, DMD, FANCD2, STK26, TRIM36, GPRC5A, FGFR3, TDG, SPTBN2, CCL2, LYPD6, MATN3, PAQR4, CARD16, GMPPB, TRIM59, PRSS23, PASK, DHFR, NOLC1, PLK4, TPM3, TSPAN14, ZNF93, LPCAT1, SNRPD3, ZSWIM1, FAAP24, LFNG, H2BC9, SOX7, MFAP5, ZGRF1, PPP1R13L, ARL9, EFR3B, ANP32E, RACGAP1, ITM2A, TSPAN8, CKS2, KSR1, DBF4, SPNS2, HSH2D, ARHGAP11B, ACOT11, MMP3, RRM1, FABP4, NEK7, MYOM3, WDCP, HROB, DNAAF4, ROBO4, STIL, ZNF85, GLDC, ZNF185, SLX1A, RNASEH2A, LMNB2, ANKRD2, COL25A1, PROCR, APOO, CHN2, GINS3, PLSCR4, DPYSL3, ELN, HS6ST3, FHL2, MRTO4, CDC20, SLC39A8, CCDC167, NRARP, FURIN, ERG, MMP10, ICA1, ZNF107, EHD4, ELFN2, TAL1, TOMM22, NDN, NEIL3, EBNA1BP2, RNF144B, ADGRL4, CCDC3, KIF18A, BCL2L12, TLR1, ANKRD18A, SPDL1, SYNPO, LRRC1, C19orf47, ZWILCH, CDK2, SNRPF, PNP, MCTP1, MAL2, UBE2S, CIAPIN1, PSMB2, MYEOV, PKIA, TAGLN2, COBLL1, PELI1, MAGOHB, TTLL5, LYPD1, SUSD5, ELAPOR1, PET100, BHLHE40, TPK1, BORCS8, UBE2T, EFEMP1, NAA40, SKA2, FBXO48, INO80C, KIF20B, ECT2, CNTNAP3C, P2RY2, SERPINB9, NUP35, ISOC1, ZDHHC13, PRKCH, BEX1, FLT1, ANLN, MYCBP, KIF4B, DGAT2, SEMA6C, VAMP8, MOV10L1, MFNG, ENG, CACNG6, ANXA3, SLC35F2, ANGPT2, WNK3, GRAP, GRB14, SNRPG, ADTRP, SPINDOC, CFI, MCM8, TXNDC17, MAP2, KIF2C, MAP2K6, TMEM217, FBP1, SASS6, AFF3, ADGRA3, NASP, NSG1, CKS1B, WDR77, PNN, LOC102724428, LYPLA2, PRR29, KLHL6, PLA2G4A, ZNF850, SRSF2, CTNNAL1, KIF21A, KRT8, FZD8, MGP, SDSL, NRG1, PKP2, P3H2, HMOX2, FZD4, SEC14L1, AJUBA, PRDX1, GNA14, HMGN1, TUBB4B, HEY2, C21orf58, EXOSC9, SELP, VEPH1, ADAMTS18, CENPV, KDM5D, HELLS, PSMC3IP, SRSF1, IL13RA1, NOX4, MRPS7, SELE, SEC61G, SLC35G1, TENT5B, LAMP3, PDLIM7, EEF1A2, SNCA, CKAP2, ZSCAN31, TEDC2, CCDC32, HOXA9, NOXO1, ID2, TMEM237, GULP1, MXD3, LRRC17, RNF152, SNRPE, SH2D2A, PSG5, UGCG, HMGN2, HMGA2, CCNF, SGK1, LRATD2, MEX3A, GOSR2, SPOCK1, RBPMS2, WDR76, GINS4, PVR, ANKRD55, DYNLT1, RAD51C, TCOF1, PSG1, SERPINB2, BUD13, FNDC3B, NALCN, TAMALIN, MYCT1, SLIRP, NCAPH, GPR143, CCIN, CDKN2C, PGM2, ZNF618, ICAM2, CENPM, TK1, TMSB15B, SLC7A6, TRAIP, C11orf91, NECTIN1, OAS1, CNTN1, CEP152, TEDC1, IL4I1, CCNE2, PCDH10, LIMD2, TOPBP1, PRKAR2B, COX20, NDUFAB1, ATG4A, DHRS3, CCNJ, CBLN2, PTPRD, ELAPOR2, TEX30, NFIB, RAD51, ZNF860, PRC1, ZNF669, AUNIP, RPS4Y1, FAM111B, SAMSN1, TRIM5, SMC2, TUBD1, NRK, ITGA5, RAD51AP1, GBGT1, IGF2BP1, ILF2, FIRRM, EPB41L3, NAP1L5, ANKRD50, CD79B, IKBKE, HDGFL3, FILIP1L, PTHLH, TSPAN12, KIF11, IL6, RDH10, KRT15, MAP3K1, ZNF738, CS, POTEM, CD69, ZNF711, APLN, MCAM, CISH, HHEX, PFKP, GALNT7, ATOSB, CCDC190, CDCA8, BPGM, CHAC2, LRRC20, CYTL1, SPINT1, FABP5, EGFL7, C1orf226, UFD1, TMEM106A, EXOC6, CD274, TACC3, CNTNAP3, HSD11B1, MKI67, SLC37A1, GDF15, SNRPA1, ZFP92, PODXL, PMEPA1, CNOT6, MERTK, S1PR1, MDK, FNDC1, MMRN1, FAM124A, PGAM5, SINHCAF, RGS4, SMAD3, DCLRE1B, CDT1, THBS1, DOCK2, CDC45, DUSP8, CXCL1, MT1A, CCDC34, DSC3, CENPI, ORC6, PSMD11, KNTC1, ECSCR, H2AZ1, CABYR, PDCL3, MRPL52, TMEM35A, NLGN4Y, SHC3, MYLK2, STK33, PPIL1, POLR3K, MTUS1, DDIAS, POLR2D, CEP78, DCBLD1, NOCT, PTTG1IP, TLL1, PARPBP, AP1S3, STAB1, CTSH, WDFY4, SCARF1, CCNB2, SORBS2, ADAM23, C1QTNF2, HJURP, ART4, CDC25A, SULT1E1, RCC2, CELSR1, NCAPG2, UCHL1, SLC26A2, DERL3, EPHB2, PSG4, TEK, MCM5, ENTREP1, DLGAP5, KIF24, PEAR1, POLE3, INSYN2B, SLC44A5, ANK3, LUZP1, VSIG1, ITGB3, HRH1, CLDN14, RUMY2, DPYSL4, SPHK1, BGN, NTN4, ZNF33B, ZNF280B, LMNB1, TUBA8, EGFLAM, GCKR, LNX2, AURKA, CDCA3, DEPDC1B, SMAD9, SLC25A21, PCDH9, NCEH1, PRIM1, MGAT5B, C18orf54, NMT2, SRRD, OIP5, CCDC181, TEAD2, UBE2C, HSD17B2, WDR62, SFXN2, TAF7L, GRAPL, MTMR10, BCL9, E2F7, MASTL, FSD1, CSF2RB, GMNN, SHE, MMP12, LRRC8C, IFT25, VCAM1, NAP1L4, BMP4, PSMD12, NOP16, ALDH1A1, TINAGL1, PTBP3, NUTF2, MN1, TUBB, ST6GAL1, GPR4, ERC2, CDCA5, PRAG1, CKLF, OCIAD2, EXO1, TIMM8A, SHISA2, ENTPD7, PTGES3, DHH, SACK1D, GALNT1, CTXN1, SAPCD2, DNAJC12, BRCA1, SULT1A1, PLK2, RGS5, RUMY1, TONSL, PDE10A, RBM8A, LIPG, ALPK3, PRSS3, FCHO1, SMTN, EXOC3L2, FBXO5, H2AC20, DNASE1L1, ZSWIM6, SULF1, FRMD5, APOBEC3B, MAD2L1, MARCHF3, PM20D2, TNFSF15, EAF2, IGFBP7, TIPIN, ATP1B1, MRPL22, EZH2, RNF121, SPINT2, ACYP1, TLE1, ASPHD2, ATAD2, MT1E, CDKN3, CORO2A, ASB9, RBL1, MRAP2, CDC25C, NDC80, PTGER4, NAP1L2, MIX23, SPOCK3, RASSF7, FOXC2, KISS1, STYK1, DIO2, ALYREF, NEK2, VGF, KIF21B, ARHGAP11A, PLS1, SEMA6D, LRRC15, UQCC5, E2F8, DENND11, GINS1, PTPRF, DSN1, FAR2, CDHR2, UQCR10, MTFP1, TAF13, BCL2A1, SOBP, DNAH5, HAS3, IFI27, FANCG, CD163L1, FIGNL1, MEDAG, ZC3H7B, TAGLN, RASGEF1A, ADRB1, ZNF670, CCDC137, PPP1R14A, NLGN1, CDCA2, CDK1, CDCA4, HTR1D, GPR137C, GSTCD, H2AC8, PSRC1, NOL6, SNAP23, LRP8, PAWR, TUBB3, MCM10, NEMP1, BUB1, SEMA3G, HECW2, MPZL3, TRUB2, TGFA, ASF1B, IL1A, RHOB, DIAPH3, CHORDC1, RPL39, NCAPG, SCLY, CENPW, PHETA1, NEB, LIMS1, TOMM40, HHIP, FSTL5, FAM110D, AKAP5, MELK, NUF2, HSPE1, PLXNA2, CABLES1, NDUFC1, KBTBD8, PDE4B, NF2, RASIP1, FAM222A, GPSM3, CABLES2, RBM38, POLA2, KNL1, MYEF2, C12orf43, MYRF, SIK1, RND1, ALCAM, ALG10, GEMIN7, AURKB, SERPINE1, PWWP2A, C4orf46, TMEM108, GFRA1, TMEM156, ZNF124, SLC25A44, CYFIP2, POP1, ESPL1, PIR, CAVIN2, HMGB2, PNO1, CDH2, AGMAT, TUBB6, LGSN, GOT2, TLR4, RAI2, NUP210, IGFBP1, CFAP251, CPAP, ZNF365, IGF2BP3, RBP1, MAP7D2, APLP1, SFXN1, SHISA3, GTSE1, MAPK8, TIGD1, FERMT1, HAUS5, TMEM91, MB21D2, HCLS1, SNRPA, GSTP1, COX7B, CIP2A, TCEAL7, YIPF5, ECI2, GAL, RELN, MAP3K21, TOX, CASP6, PRXL2A, ANXA2R, TCAF2, SHMT1, TNFSF4, NRXN3, SUV39H2, GINS2, TNIK, SNRNP25, PAPSS2, CEP128, PSTPIP2, PTGFRN, KIF20A, GDF6, MCM3, MYL6, PRPS2, FBLIM1, ERP27, NPW, FANCC, NRM, CDH24, HPDL, CTSV, TIMM17A, LIG1, SLC25A13, ZNF823, MYL12B, CBX3, RPS10, SGMS2, KIF22, ID1, PDLIM3, FOXF1, BRI3BP, ARAP3, PDE1C, DKK1, MLLT11, CDH6, SPTBN5, BEND3, CEP55, FAM107B, ADRB2, KRT80, DDX39A, ENKUR, MICAL2, FGD4, GLCE, HASPIN, TFPI2, MARVELD2, NEK6, ANKRD18B, RGS2, SULT1B1, LIN9, SPC24, PALMD, PBK, IKBIP, PRPS1, FRMD3, SAAL1, CHAF1B, FANCI, MPZL2, EFNA5, SMO, PHLDB2, CHRNA5, SMS, B3GLCT, SPAG5, CYRIA, FRMD4A, POLR3G, SEMA4D, RUMY4, HAPLN3, SELL, PLXNA4, C11orf96, ZC3H12A, NRGN, TNFRSF10D, PLPP4, TDP1, IQGAP2, BRIP1, EPHB4, PDGFB, BMPR1B, ARHGAP19, BUB1B, PTPN22, BLM, AKAP12, MAP6D1, MCM4, ADGRG6, HPSE, PTPRE, BIRC5, GBX2, DDA1, POLH, CARD6, TMPO, CLSPN, ZNF888, FEN1, CDIP1, EME1, TYMS, CENPF, ANKLE1, SNCAIP, TMEM88, EXT1, IL18R1, HBEGF, HNRNPH1, PREX2, DNMT3B, HMGB3, EYA3, BCCIP, ALOX5AP, MVB12B, PIK3R3, ARHGAP17, PTPRB, PCDH7, CADM3, NEDD4L, TARDBP, ABL2, CKAP4, ZCCHC10, SDC1, LRRC70, FIGN, RGS7, GGCT, ZNF804A, MECOM, RNF19B, SKA3, SNRNP70, ATAD5, CXCL6, DCHS1, TCF19, RECQL4, NFE2L3, RANGAP1, SDK1, B4GALT6, STK38L, ISYNA1, MAMSTR, ARHGDIG, SNRPD1, RRM2, SKA1, CENPE, ZNF695, CDC6, COQ2, STMN1, KIF23, FAXC, ORC1, NRIP3, SPICE1, DMC1, CARD11, HMGN3, INCENP, MT2A, EFHD2, PIEZO2, SLC25A34, RAC2, HOXA3, TIMELESS, PLPPR3, TPX2, PAFAH1B3, ZNF704, NCAPD3, PCSK1, NUSAP1, PLOD2, TM6SF1, SWAP70, ERAP2, CEACAM1, H4C8, TMEM154, ETNK2, NDUFB3, FRMD4B, MCM2, RBMS2, HAUS8, PKMYT1, ICAM1, RPS26, KSR2, ANO2, GPR75, ITGAV, PRICKLE1, RBIS, DDX3Y, GDAP1, ADRM1, CASP2, FANCA, LYL1, ADGRG1, MGARP, KCTD16, ALKBH8, ZNF70, SCN5A, SERPIND1, NDRG4, PCNA, ATF7IP2, TMEM177, ELMOD1, NOG, TGM2, AGPS, RASSF3, HSPA6, RASSF9, TBC1D30, USB1, LIMS3, LPCAT2, CFAP157, SERTAD4, MAPRE2, VRK1, CIPC, SLC7A2, CADPS2, SPOCK2, CLMN, KPNA2, CENPU, OTOGL, HCFC1, RAD9B, CD2AP, GCLM, GLIPR1, SLC43A2, NR3C2, CCNJL, SUV39H1, EDA, BORA, KRT7, HMGB1, PCLAF, EMG1, NEDD9, ESM1, SRGN, SMC4, LYPLA1, ALX1, TMSB15A, ATOH8, DDI2, F2RL2, KIF15, SAMD5, GATA3, TUBA1C, SLC45A3, CCN2, ACER2, TFEC, HAT1, APAF1, FXN, HRCT1, SLC25A10, RHEBL1, TEX15, DYNC1I1, EDN1, DBNDD1, PNMA2, HTR1B, CORO1A, KIF14, EFNA4, MYBL2, PDSS1, NR2F2, ACD, SH3BGRL2, CCNE1, PRKCQ, TMEM25, NCAPD2, PLAC8, CDC7, PHACTR4, EVA1C, NUP93, PTGS2, ID3, E2F2, DCAF12L1, EPS8L1, DEPDC1, SHCBP1, CEP72, EDDM13, CGAS, ASRGL1, HSPH1, CENPL, H2AX, ZNF257, IFFO2, CFAP119, CCSAP, FKBP1A, AMIGO2, POLR1G, KLHL25, PHACTR2, CRIM1, TM4SF1, PLEKHG3, COL8A1, FANCM, NDC1, PTTG1, RPL22, ANKRD1, LY6G5B, JPT2, CNTNAP3B, CAP2, DPY19L1, CRACD, GRWD1, RUMY3, SLC30A3, CISD1, SLC19A1, RHOJ, HOXA11, SPOCD1, HSPB8, NNAT, CPA4, CHD7, ANO7, ZNF100, RAD54L, F2RL1, TGFBI, TJP2, GGH, LIMS4, PMM2, SH2D3A, MLKL, CMTM7, DNAJA1, PPIF, FAM43A, TOMM40L, TXNRD2, IFI30, UHRF1, SNRPN, SLC25A53, IL33R, PFKFB3, HMMR, NUDT14, PIK3C2A, CPNE5, LBR, NRCAM, GNGT2, TUBB2B, GATA6, SGO1, SORBS1, HSPA8, ARL6IP1, TNFSF18, BASP1, RIBC2, G0S2, MND1, JPT1, CSE1L, CCNB1, KREMEN2, GPR37, CXCL12, CENPQ, MTBP, CA13, PGP, RPA3, ATP8A2, DTL, RSPO3, ZNF697, NECTIN2, ATAD3B, AQP9, RFC5, PTMA, BCR, DNAJC9, CXADR, EPHA2, SKIL, KIF18B, S1PR3, DUSP23, IL7R, ITPR2, HNRNPA3, RAI14, CHAF1A, DRP2, TUBB2A, MREG, PPP1R3B, POLQ, USP18, CBX1, CDCA7, IER3, BYSL, ERCC6L, ISG20L2, RBM14, FAM110A, IL11, ZNF718, CENPN, RFC2, ARFGEF3, CENPP, SPECC1, ITGA2, TIMM8B, F2R, HOXA2, LAMC2, PPT1, ARHGDIB, PRRG1, BAMBI, CLIC3, XRCC2, ABHD3, RGS3, LRR1, POLE2, MCM7, PTPRQ, CCNA2, IL18, LRRC4, UNC13D, TRPV4, DBF4B, CSF3, SOX17, GPRIN1, FGD6, EIF1AY, TGIF2, ITGB8, PDGFA, TXNDC5, CENPO, FZD3, OSGIN2, UTY, SCD5, NOL4L, ZNF675, RFWD3, SP8, C3orf52, PSMB3, B4GALNT1, FBXL13, CYP2S1, CHST11, ZFPM2, SLC29A1, RARB, PDE3A, MEST, RIOX1, CXCL8, CLCN4, HES2, WRAP53, TUBA1A, PRKACB

Column: 41598_2025_18678_MOESM6_ESM.xlsx-Main-_3C_all_DEGs-Unnamed_26
Genes (1710): NOCT, MTMR10, SP8, PDLIM5, GLCE, CLSTN3, POLA2, FAM110D, FOXP4, IL18, RARRES1, SLC43A2, GNAT2, NEFH, PRC1, ID1, PROX1, PARP12, RNF121, HNRNPH3, BCL7A, STEEP1, PEDS1, DFFA, CDYL2, HTR1B, TIMM8A, MALL, SPINK5, PCDH10, PVRIG, FABP4, SEC14L2, CIP2A, PDE3A, TINAGL1, RRP1, ORC2, FIGN, CYP1A1, CRACD, ITGA2, NFYA, MCM7, ATP6V1C2, YRDC, PSMD11, SEMA6B, PRR19, SCML2, NSD2, LSM11, ZDHHC13, ZDHHC21, PLPP4, STIL, TCEAL7, NOX4, BCL2A1, ASPM, JAG1, CENPP, TNFSF18, TXNDC5, NR3C2, CCN2, B3GLCT, HOXD1, OCIAD2, TONSL, EPS8L1, TACC3, IL4R, CDT1, STK17A, FBP1, IL13RA1, GINS3, HMOX2, KIF22, JUP, CBX2, NCAPG2, CEP152, CACNG6, ALYREF, WRAP53, DTL, CD55, ARHGAP29, PTTG1IP, NEB, PSPC1, ATG4A, PMEPA1, BRCA2, ZNF587, GGH, ZNF860, TPX2, CARD6, HS6ST2, DMD, STMN1, POLR3G, PLAAT3, CARD14, RNF180, PGBD1, NRG1, ZNF782, ASF1B, PARPBP, EME1, CENPF, TBC1D30, ZNF296, SERPINE1, SH2D3A, UBE2S, CPPED1, CSTF2, ELFN2, PVR, BEND7, RBM24, SLC12A7, HES2, AQP9, ITGA5, ADGRL4, ADRB1, PHETA1, DNAJC12, FBLIM1, HES4, DLGAP5, ZNF33B, MGAT4A, SFXN1, ZC2HC1C, ANKRD2, MMS22L, ZNF423, RUMY3, SNRK, MFNG, MYEF2, C3orf52, RUNDC3B, SDC1, TRIM36, TRIP13, MCM10, CFLAR, PHACTR4, SHROOM2, TMEFF1, S1PR3, ANKLE1, MECOM, ZSWIM6, PRKAG2, FABP5, GAS2L3, SORBS1, CLSPN, TDG, KIF24, MARVELD2, BDNF, EPB41, MMRN1, HSPA8, PIEZO2, WDR77, BEX5, FUS, PRR11, PDE10A, OTUD3, LYPLA2, NEDD9, UNC13D, TMPPE, PLAT, KIF23, RGS5, SMS, PLAUR, PDGFA, DCAF16, RAPGEF2, EBI3, COL8A1, DDX3Y, DSN1, PTPRB, PAWR, TRAIP, CADM4, TMEM106A, KNTC1, PRXL2A, RELL1, SYNPO, F11R, MTFR2, RNFT2, ZSCAN31, KNSTRN, ELAPOR2, GRAPL, TCF19, LFNG, AFF3, PDE4B, TMEM108, MTBP, INO80C, NLGN4Y, HSD17B2, ECE1, MARCKS, FZD4, DENND11, HMGB1, ANXA3, SPINDOC, UHRF1, ECSCR, ZNF804A, BLM, PURG, RNASEH2A, IRF6, PNN, CEP170, ECT2, TNNT1, BCR, USPL1, PLPPR3, CENPI, LY6G5B, USB1, ODAD2, BRCA1, RELT, NRGN, SACK1D, TMEM201, PSMC3IP, IGFBP1, GBGT1, CLDN1, SNRNP48, PPP1R16B, KLF17, HHIP, IL1A, CDK2, ABLIM1, CHD7, H4C11, TMEM25, AURKB, RBP1, MYOM3, MASTL, FAM107B, RPL22, BHLHE40, TUBD1, U2AF1, ESPL1, GOLM1, ARHGAP17, ANKRD52, PRKCQ, NFE2L3, PHLDB2, BST1, PRRC2C, APAF1, SMTN, ANLN, MMP16, ADORA2B, SKA3, FBXO45, P3H2, EFNA5, E2F7, IL32, SMC4, MDFI, CORO1A, SEZ6L2, MCM4, PAXIP1, RRP7A, SLC19A2, HAPLN3, TM4SF1, TNFRSF11A, SERPINB2, TRIM5, DEPDC1, BEND3, RPS6KA1, ACYP1, U2AF2, PLXNA4, RIBC2, ABCC1, SDK1, EFNA1, PLEKHG5, HAUS5, SAT1, FLNB, OTOGL, ENY2, TBC1D22B, LIMS1, LRRC32, DIPK1B, RRM2, HROB, TGIF2, STYK1, MAP6D1, HSPA6, DONSON, TEX15, GAR1, RTKN2, EPHA2, ADSS2, CYP2S1, DNA2, E2F2, GABPB1, CNTNAP3C, RCC2, VSIG1, NEGR1, GINS4, NUF2, EEF1A2, GNL3L, EVA1C, PLK4, CAMK4, PSG1, ELN, PHACTR2, IQGAP2, TMPO, BPGM, ARHGEF15, TFEC, SMAD9, MAGOH, CCNJL, NRG3, CDCA7L, MCM8, FAXC, MCAM, MTMR7, STK26, DHFR, C19orf47, TENT5B, HNRNPA3, BUD13, TSPAN14, SLC44A5, EXOC3L2, ARMCX4, PDE1C, PRAG1, TRIM46, FBXL13, ORC1, DBNDD1, INSYN2B, ZNF543, SPAAR, CKAP2, KNOP1, SFT2D2, MGARP, LRRC70, ZNF587B, IRGQ, B4GALT6, ANKRD50, FZD9, NR5A2, SASS6, SEMA6D, C22orf23, NDC1, CLDN14, TMSB15B, DDX39A, CCDC150, PTCH2, KRT19, PTPRF, ESAM, RASIP1, CEP72, ARL6IP1, PNP, NSUN2, SOX17, NR2F2, ATF7IP2, ALDH1A2, MSH2, ZNF141, FAM24B, ARHGEF28, DDIAS, ORC6, ZNF888, HAS2, HCLS1, KDM1A, ABI3BP, SELL, ZFP92, PCDH17, TSTD1, MMP10, GFRA1, MRPL22, CENPS, CNTN1, DGKE, VHL, SPDYE2B, PDGFB, CKAP4, CD163L1, CDH24, ALDH1A1, CDH6, ZBED4, HSH2D, NFIB, LIN9, TCOF1, CKAP2L, MELK, DDI2, NOL9, NAP1L2, CDHR2, ITM2A, HAS3, PPP1R13L, DNAH11, PBK, STXBP2, SLC25A34, DMRTA1, TNFRSF1B, LYAR, HS6ST3, NOS1AP, SLC7A2, DCBLD1, AKAP12, DRP2, TNFSF15, CFAP57, SPDL1, BMX, MYLK2, EGFL7, CTNNAL1, SEMA3F, SHB, SNCA, INPP5D, SEMA6C, ICAM2, BMP6, INCENP, ERC2, PINX1, HMOX1, CPAP, ZGRF1, F2RL1, ZFPM2, ANO7, CPNE5, SWAP70, USP9Y, RAB3C, DAW1, RASSF7, TK1, MYORG, FIGNL1, ZNF695, UAP1, ERP27, KRT18, CRIM1, C18orf54, SPAG1, CDC20, ZNF850, MAP2, GINS1, ZNF175, CCDC85C, IQGAP3, PKN3, SYCE1L, CDC7, EPB41L4A, KIF21A, VEPH1, GBX2, GATA3, SCN5A, LIPG, MAST4, PSRC1, MTFP1, SEMA3G, MARK1, HTR1D, ZSWIM1, SNCG, TMEM132A, CENPU, CDC25C, AKAP5, ABHD13, ZNF124, EFNA4, SPINT1, EHD4, CELSR1, GPR37, MED10, LRRC4, NEMP1, FIRRM, ADAMTS6, SPHK1, MAD2L1, SUN2, NF2, SH3BP4, ZSCAN2, RGS7, ANOS1, CPXM1, ARHGAP11A, CCSAP, HPDL, NFKBIZ, POSTN, ZNF121, HOXB4, GPR19, SHC3, CALML4, CNTNAP3B, HSD11B1, SCLT1, CMIP, TM6SF1, NCAPG, LRFN1, GALNT1, IPPK, STAB1, FSTL5, PSMD12, ABI3, RASGEF1A, ZNF326, BCL2L12, ZC3H7B, C21orf58, AMIGO2, DEPDC1B, IFFO2, ATAD5, SAFB2, ANGPTL4, FOXM1, ETV6, RND3, ICA1, CRISPLD1, NECTIN1, POLQ, BTBD19, TEK, SPATS2, SNRPD1, HMGN2, DHH, TOE1, POLH, GRAP, HEY2, TLNRD1, NIPAL1, RANGAP1, PTPRD, TIE1, HNRNPD, MEX3A, GPR4, ENKUR, AGRN, TOMM40, IGF2BP1, KBTBD8, RPL7L1, PLAC8, APBA2, NOP16, FAM124B, SPSB1, AP1S3, SHISA3, ATOH8, DBF4B, CASP6, PDLIM4, FAM174B, MB21D2, SPOCK2, SMAD3, KLC3, NDC80, KIF18A, CTPS1, MMP12, CSRP1, GINS2, RNF44, GCNT2, RPS4Y1, PCDH7, PIR, OAS1, SLC16A1, CKS1B, ENTREP1, ARHGAP11B, ADTRP, SNCAIP, JPT1, ELMOD1, GBP4, LOC102724428, TNFRSF10A, VWF, MMRN2, PFKP, NRF1, MYRF, MAP3K1, BMP4, SULT1C4, MNMIP1, ATP1B1, SNAI1, C12orf43, KCTD16, POLR1G, GULP1, ZNF512B, GIMAP7, CCDC134, SRSF7, DSC3, CENPV, PTBP3, DRAXIN, PELI1, TGFB2, PRRG1, NNAT, FLT4, TGM2, CRY1, BAK1, TNIK, PAFAH1B3, CCDC85A, ADCY4, MYEOV, CARD11, PSG4, RAD51, TEDC2, MKI67, IER3, DYNC1I1, EZR, CEP135, SLAIN1, SNRPN, CEP55, LRRC37A, COL5A1, SLC35G1, H2AX, EFEMP1, ACIN1, FAM222B, ABRACL, BORA, ZNRD2, NDRG4, BUB1B, CENPH, RHOF, RPGR, FGD5, DAPK1, FEN1, MFSD2A, PLXNA2, SRPX2, CXCL8, EXOSC9, WDR76, CEP128, CXADR, HOXA5, MYRIP, FAM131B, USP1, RAD51AP1, OCLN, FUBP1, MT2A, ACER2, NEIL3, ITGA8, S1PR1, COL25A1, HMGA2, TRIB1, ZNF675, CD2AP, MERTK, TARDBP, TRAF2, RAI14, TRIM59, BGN, ENG, DNAH8, DDX52, CCDC68, RIMKLB, TEDC1, KLHL25, CENPQ, RAB3IP, ZNF521, DCHS1, CCDC138, DPYSL4, L3MBTL3, CENPM, TMEM156, RAC2, SFXN2, MLKL, COL4A2, GPR143, ANKRD6, NUP35, RSPO3, CASP3, HBEGF, PTPRQ, SH3RF2, NUDCD1, NFKBIB, C11orf96, DOK5, NALCN, ZNF367, LAPTM5, CABLES2, SAMD12, LYPD1, ZBTB18, MLIP, SELP, MVB12B, SHCBP1, RPS26, PACSIN3, UBE2T, TMEM237, SLC26A2, RHEBL1, TIMELESS, SCD5, IL18BP, PLS1, FGD4, ABHD5, ZNF17, TMCC3, NOTCH1, CHORDC1, MMP3, RBBP6, PTGES3, FANCA, SKA1, MATN3, TMEM102, NEDD4L, SLBP, PRKACB, SLC5A6, KIF2C, UPF3B, PDLIM3, ZCCHC10, KIF14, PRR29, YTHDC2, RARB, ADGRG1, MET, LRMDA, KSR1, FANCB, GMNN, SRSF3, SLC45A3, KCNK6, HYAL2, CDCA8, ZNF778, STK33, ELAPOR1, SLTM, FOXF1, EZH2, ALX1, JAG2, CDCA3, ANP32E, CABLES1, KIF20A, ERG, NR1I3, TRMU, PTX3, GPR137C, FLT1, ENC1, SERPIND1, PLPP2, GATA2, PRKRIP1, PKMYT1, TAF5, LSG1, FLI1, LUZP1, MICAL2, CENPK, NET1, AURKA, HMMR, SLC29A1, CFAP157, WDCP, DBF4, MYCL, GRB14, SULT1B1, SMO, CCDC181, TBC1D4, POLE3, WNK3, NLGN1, TAMALIN, IQCB1, EBNA1BP2, NCAPD3, UIMC1, TMEM123, TEAD4, LRR1, PSME4, FRMD5, ACBD7, IL4I1, RFC5, SF3A2, HMGB3, SH2D3C, DDX51, TMEM150C, SEMA3D, EPHB4, FGD6, MPZL2, PPP1R14A, CCNJ, HAUS8, PNO1, CXCL3, FBXO5, KIF20B, PKIA, SHE, MLXIP, SH2D2A, FLRT2, ITGB3, MAP3K21, ZNF280B, NTN4, RAD54B, NECTIN2, FSTL1, SULF1, DIAPH3, VRK1, MIS18A, EXOC6, CLMN, CDCA4, CCDC142, BEX1, TAF13, PLCE1, KIAA1549L, TMSB15A, MCM3, SRRT, FNDC3B, FCHO1, PGM2L1, NCAPH, HNRNPAB, RHNO1, ANKRD18B, NASP, CEND1, LAMC2, BCL9, ATAD3B, RAD54L, PTGS2, BASP1, CCDC88C, FRMD4A, FBXL2, FANCM, PIGA, ESM1, MARCKSL1, COL4A1, PTPRE, MXD3, TOPBP1, MYCT1, TNFRSF25, CD274, EPB41L3, BCAT1, FSD1, NRXN3, ZNF107, PLAAT1, SORBS2, SANBR, PKP2, CCNE2, IL18R1, ZNF711, SAFB, CCDC86, PFKFB3, SNAPC1, SEL1L3, ARID1A, MTF2, CDC45, IFI27, FUT1, LRRC8A, SNAP23, LRRC8C, PRTG, ID3, SRSF2, KRT7, DEK, SLC25A13, PCLAF, FAM111A, SPOCD1, SPNS2, CEP76, PIMREG, DHX34, MARCHF3, CXCL1, DCAF12L1, ADRB2, ZC3H12A, NHSL1, CMTM7, ZNF852, BCAM, CD9, MFAP5, CASP2, TCERG1, HYLS1, MAP7D2, RAPGEF4, ICAM1, PRKCH, PSG5, EIF1AY, HNRNPH1, CSF2RB, SPC25, HPSE, PLEKHA7, NFATC2, LRWD1, SLC6A17, EXOC2, ALCAM, POC1A, RBMS2, TRPV4, NDN, CCNF, KIF11, FRMD3, MAFF, GMEB1, NAA40, CDH2, UTY, RRP1B, C11orf91, PAK4, TYMS, NACAD, SMURF2, FOXP1, GOSR2, ADRM1, SHROOM4, PTPRJ, NEK7, GNA14, MDC1, GALNT7, CKS2, TTK, CA13, NXF1, ARHGDIG, CCDC137, GATA6, MOV10L1, HOXA11, DPF3, PAPSS2, IGF2BP3, SLC40A1, REC8, PUS7, PSTPIP2, CIAPIN1, BAMBI, CCDC3, COMP, CDC25A, MPZL3, KIF4A, COBLL1, ZNF670, KDM5D, AFAP1, EAF2, ERAP2, GIMAP6, WDFY4, PHF10, ENTPD7, PGM2, CCNB1, PIM3, CFAP251, NRCAM, BRIP1, FGF16, CXCL11, RRM1, FBXO32, CHTF18, HSPG2, ZWILCH, AFDN, XNDC1N, HHEX, TSPAN12, TGFBI, RASAL3, OIP5, CMTM1, CHN2, SAMSN1, TLR1, TROAP, MLLT11, PM20D2, EXO1, FNBP4, TSPAN2, SPAG5, GLDC, ST6GALNAC3, DNAJC2, HOXA3, SCARA3, MATN2, EIF3J, FST, MCTP1, NUP210, PRSS3, SCARF1, EFHD2, DNAJA4, CYRIA, TRPC4, PROCR, LIMD2, HJURP, SULT1A1, GCLM, ABCA4, HOXA9, ZNF185, ISYNA1, PDSS1, RFC2, NEK2, ESCO2, GIMAP8, TAF7L, ARHGEF39, STAG3, HNRNPU, KLHL13, RPS6KA5, PLEKHG3, H2BC9, AFF1, DNMT3A, SLC39A10, GPRC5A, DRC11, LIAT1, ZNF697, SIRPB2, MRTO4, MAP3K11, ZFY, PCDH9, C4orf46, NCOA5, HRH1, CCNB2, NRIP1, FAM107A, ALOX5AP, LIG1, PIK3C2A, WDHD1, KIF4B, CEP78, PASK, CARD10, SEMA4B, PPAT, ERCC6L, RBL1, RAB8B, KPNA2, TFPI2, CNTNAP3, SHTN1, CEACAM1, ZNF207, FHL2, SPC24, KSR2, PALMD, GPR161, COL1A1, ILF2, TNFRSF10C, MYBL2, EDIL3, SLC19A1, POFUT4, RND1, FGFR3, DYNLT1, CTSV, PAXBP1, DPH7, SACK1G, MTUS1, NSG1, CDKN2C, GPSM3, DPYSL3, EXOC3L1, ASXL3, E2F8, SOX4, TJP2, TMEM154, OTUD6B, NRM, FANCG, LPCAT2, TLE1, CCIN, IL15RA, DGCR8, HDGFL3, FOXC2, PEAR1, ZNF48, SPOCK1, ROBO4, ZBTB39, SNRPF, SUV39H1, PGAM5, TLR4, POLR3K, DPY19L1, ABL2, GDF15, PLEKHA6, CHST11, RBPMS2, CHRNA5, RAD9B, RBM38, BTG3, IGFBP7, PLOD2, HIVEP1, LMNB1, TUBA8, ATP8A2, ADGRG6, KIF21B, PTGFRN, PWWP2A, CARD16, STRIP2, DCTPP1, ZNF785, CCDC18, NUSAP1, CCNA2, DNAJC9, CYP27C1, CENPA, STX11, FRMD4B, NDUFC1, CXCL2, CYTL1, ADAMTS18, DNAJA1, ZYG11A, DDX17, COL12A1, TMEM51, CHAF1B, RIGI, PTMA, F2R, CYCS, CENPO, TESMIN, NMT2, HYOU1, CHML, CRTAC1, GIMAP4, CENPE, RASSF3, MAFK, ASB9, AKAP17A, CHAF1A, PDE3B, KIF15, MDK, FAM222A, FANCC, KCNC3, CEP89, CDH4, LIMS4, CYTH1, P2RY2, RHOB, AJUBA, ASGR1, GTSE1, ALS2CL, CFI, LARP4, ZNF552, AKAP8, RBM14, EDN1, DKK1, KIFC1, KDM6B, CD69, KRT15, FILIP1L, CCL28, VAMP8, CWF19L1, STX3, CENPN, NRK, TRUB2, ANKRD1, FAM171A2, ITGAV, SHISA2, POP1, PLAGL2, SULF2, LPCAT1, TMEM88, LCOR, ADGRA3, SORCS2, SYNJ2, MEDAG, WDR62, MND1, SPDYE6, PDLIM7, FAM111B, ZNF823, GDF3, PROSER1, ARID3B, TOX, UCHL1, BCCIP, DIPK2B, CLDN7, SAPCD2, MGAT2, CNTRL, UBAP2, CIPC, PRIM1, CGAS, CDIP1, FANCI, NUP43, PLS3, BMAL2, COL17A1, MAPK8, RNF122, EPHB2, ISOC1, SUSD5, PON2, FLRT3, PALM, ARFGEF3, ZNF365, JPT2, WDR4, CFAP45, CLEC14A, PABPN1, CCL2, PLEKHO1, UBE2C, SLC30A3, NOL4L, PROSER3, CARD8, ASRGL1, ISG20L2, SMAD6, SPOCK3, RBM8A, ZNF669, RACGAP1, NFKBIE, PITPNM3, IL11, DHRS3, LTBP2, SPINT2, EXT1, MARCHF4, CLU, ZWINT, CBX1, ARL9, TTF2, TDP1, MGP, RANBP1, VCAM1, CSF3, PLK1, CAMSAP1, RNF19B, BMPR1B, CCDC80, ETNK2, AUTS2, ARHGAP31, FAM124A, ST6GAL1, ANKRD18A, ID2, SH3BGRL2, FAR2, BTN2A1, SH3TC1, ILKAP, RELN, CEP85, RUMY4, TMEM35A, ZNF117, RALA, KNL1, CD79B, TIMM17A, HSPH1, GNB3, FBXL19, INHBA, CEMIP2, GAPDHS, RUMY2, GPR157, DMC1, ZNF704, PTTG1, CPA4, KRT80, KRT8, CDCA2, GAS2, CGNL1, PTPN1, DUSP23, ACKR1, SPTBN2, IL33R, PRKAR2B, FGFRL1, LBR, CAVIN2, PNMA2, HSPB8, ZNF620, ANKRD55, CDK1, PCNA, NUP58, CBFB, CDH5, SULT1E1, MCM5, E2F1, FAM171A1, TPM1, NOLC1, CDK5R1, ZNF614, LYL1, APLP1, RFC4, FAM91A1, PCDH1, SOX7, HELLS, TLL1, PLSCR1, ARHGDIB, GRIK5, CDC6, NCAPD2, ATAD2, NOVA2, SGK1, GAN, SIK1, PTBP1, CADM3, MEST, MCM2, CCNE1, MAPRE2, SGO2, CADPS2, PRSS23, ALG10, PRICKLE1, MEGF6, SLC7A6, PHTF2, USP18, PLSCR4, JMJD6, TRAF1, CNOT6, LIMS2, TNC, BUB1, APOBEC3B, SGO1, BAG3, ABCB1, SOBP, LIMS3, FURIN, NUAK2, CASZ1, CLIC3, FXN, GPRC5B, TMEM91, HMGN3, LYPLA1, RNF144B, SELE, TMEM217, HECW2, CENPW, SBSN, MID1, SEC14L1, YWHAG, LMNB2, FASTKD5, IL7R, ITPR2, CCDC81, ITGB8, ZNF70, SKIL, GCKR, ART4, POLE2, ZNF618, AGMAT, C2CD2L, PLCG2, RDH10, BIRC5, MAL2, DMTN, ZNF257, HMGB2, PLD1, LRRC17, SRRM1, CDCA7, SLC35F2, C1orf226, GPR75, SMC2, ZNF469, FANCD2, CLCN4, KIF18B, ZNF586, PCSK1, GDF6, SEMA4D, SFPQ, TSPAN8, PDZD2, UGCG, TDRD10, DFFB, SPTBN5, RHOJ, ARL17A, KLHL6, RFC3, DNMT3B, PLA2G4A, SNRPG, NRARP, FSTL3, CCDC190, OSGIN2, SUV39H2, MIPOL1, FZD8, AUNIP, ALPK3, DNAH5, CAP2, SPRED3, RUMY1, PODXL, NCEH1, KLHL4, ASPHD2, CDCA5, TNFRSF10D, TACSTD2, CFAP54, TAL1, NRIP3, PREX2, LRRC1, LRATD2, CDKN3, KLHL18, ITGB2, SAMD5, TNFSF4, PLK2, CREBZF, IL6, RBM28, XRCC2, CEP43, CERS1, FAM43A, GPC2, SRGN, LNX2, ZNF792, PTN, RECQL4, CCNA1, SERPINB9, GNGT2, LRRC7, THSD7A, AAK1, DICER1, CXCL6, ARAP3, MYL12B, TOP2A, RASSF9, KISS1, NAALAD2, PTGER4, DDX3X, SLC25A29, SLC37A1, DIRAS3, SINHCAF, H2AZ1, CCDC15, MN1, AFG2A, LUC7L, ABTB3

Column: 41598_2025_18678_MOESM6_ESM.xlsx-Main-_3C_topGO_DEGs-Unnamed_1
Genes (40): TYMP, PDE2A, SIX1, AHR, LRP1, COL1A2, MYLK, VASH1, EDNRA, BMPER, COL1A1, NR4A1, COMP, SOX18, PGF, CD34, CCBE1, CCN3, NOTCH3, PDGFRA, GAB1, FN1, GREM1, PDGFRB, THSD7A, HEY1, KDR, VSTM4, ADM, FAP, UNC5B, HOXB3, PKD1, PLPP3, ADAMTS9, DLL4, TBX2, CYP1B1, PRDM1, EGR1

Column: 41598_2025_18678_MOESM6_ESM.xlsx-Main-_3C_topGO_DEGs-Unnamed_2
Genes (38): FOXC2, PRICKLE1, EDN1, GATA6, FZD4, PDGFB, ADTRP, BMP4, PTGS2, JAG1, ANGPTL4, ITGB3, CXCL8, ESM1, ID1, NRCAM, ENG, CCL2, FLT1, NR2F2, ROBO4, NOG, HOXA1, PTPRB, RSPO3, TGFB2, EPHB2, RHOB, PDGFA, CCN2, GPR4, LYL1, CDH2, ARHGAP24, SOX4, SERPINE1, ADGRG1, APLN

Column: 41598_2025_18678_MOESM6_ESM.xlsx-Main-_3C_topGO_DEGs-Unnamed_3
Genes (83): COL8A2, SIX1, PLPP3, LOXL1, GLI3, SCG2, HIF1A, CCN3, HAND2, ADGRA2, SLIT2, HOXB3, ECM1, COL15A1, FN1, LEPR, VSTM4, TYMP, PRRX1, PDGFRB, RECK, HEY1, THY1, FGFR1, RNF213, CD34, AQP1, MYH9, EDNRA, YAP1, PDGFRA, PDE2A, PRDM1, EPHB1, BCAS3, LRP1, APOD, ADM2, CYP1B1, BMPER, MFGE8, PLCD3, VEGFA, BMPR1A, LOX, GLUL, TGFBR3, ACTA2, GAA, ACE, NR4A1, PTK7, TBX2, DDIT3, SPRED1, EPHB3, PRKCA, ROBO2, TBX5, CUL7, AHR, EGR1, PRKD1, TNFSF12, PTK2B, CSPG4, VASH1, SEMA3C, LIPA, NRP1, FGF1, SOX18, SGCD, UNC5B, NOTCH3, ADM, RBPJ, DYNC2H1, GREM1, PKD1, MMP19, TBX3, DLL4

Column: 41598_2025_18678_MOESM6_ESM.xlsx-Main-_3C_topGO_DEGs-Unnamed_4
Genes (73): PIK3R3, SMAD6, TAL1, GPR4, EDN1, ROBO4, TGFB2, E2F7, CHD7, TEK, ANGPT2, EPHB2, GATA2, CCN2, NRARP, FZD8, RASIP1, ECSCR, MCAM, TSPAN12, SMO, RSPO3, NR2F2, ITGAV, PDGFA, EGFL7, BMP4, EPHA2, THBS1, ITGA5, PRICKLE1, CDH2, SOX4, PDGFB, ITGB3, S1PR1, TGFBI, FZD4, ID1, JAG1, HPSE, CDH5, ENG, RHOJ, LYL1, PTPRB, ANGPTL4, SPHK1, E2F8, APLN, PTGS2, ESM1, GATA6, ADTRP, ADGRG1, NRCAM, ZFPM2, LUZP1, RHOB, SOX17, FOXC2, ZC3H12A, SERPINE1, CXCL8, NOG, CLEC14A, EPHB4, CCL2, TEAD2, FOXF1, PDCL3, FLT1, COL8A1
